Source: Rummagene, which extracts columns of genes from supplementary tables. Genes are given as human symbols even where the study used another organism, and not in the table's order.

Genes (19): SLCO4C1 SLC22A9 SLC10A1 ABCG2 SLCO1A2 SLC47A1 SLC22A7 SLCO1B1 SLCO2B1 SLC15A1 ATP1A1 SLC10A2 ABCC4 ABCB4 ABCB11 SLC22A5 SLCO4A1 ABCC3 SLCO1B3
Column: BCP-88-1811-s001.doc-2-Target_protein
Caption: BD Gentest (San Jose, CA, USA). Ethical approval was obtained by the suppliers. Tables **S1**  TABLE S1 Demographic and clinical details of CRLM patients provided by the MFT Biobank. TABLE S2 Demographic and clinical details of healthy subjects provided by Pfizer. TABLE S3 Re‐designed TransCAT; target proteins, peptides and incorporation efficiency. TABLE S4 KinCAT; target proteins, peptides and incorporation efficiency. TABLE S5 Input parameters for PBPK modelling using Simcyp v20 R1 for 50 substrates. TABLE S6 Quantification of 12 CYP and 8 UGT enzymes in human HP, NP and TP liver samples. TABLE S7 Quantification of transporters in human HP, NP and TP liver samples. TABLE S8 Quantification of 19 RTKs in human HP, NP and TP liver samples. TABLE S9 Comparison of histologically normal and tumour to healthy ratios (absolute abundance of CYPs and UGTs) between studies 1 (pilot) and 2 (replicate)  Click here for additional data file

Genes (17): RET NTRK2 FLT3 FGFR1 ERBB2 KIT FGFR2 MET FGFR3 ALPL CSF1R TEK ALPI ABCG2 EGFR EPHA2 INSR
Column: BCP-88-1811-s001.doc-3-Target_protein

Genes (18): CYP4F2 UGT1A3 CYP2J2 UGT1A6 CYP2B6 UGT2B4 CYP1A2 UGT1A9 CYP2C8 UGT1A1 CYP2E1 UGT2B7 CYP2C19 CYP2D6 CYP2A6 UGT2B15 CYP2C9 CYP3A5
Column: BCP-88-1811-s001.doc-14-Unnamed_0

Genes (14): ABCC3 SLC10A2 SLCO1A2 ABCB4 SLCO1B3 ATP1A1 SLC22A7 SLC10A1 SLCO2B1 SLC22A9 SLCO1B1 SLC15A1 ABCG2 ABCB11
Column: BCP-88-1811-s001.doc-15-Unnamed_0

Genes (21): ABCB1 ATP1A1 ABCC4 SLC51A SLC10A2 CDH17 SLC22A1 SLCO1A2 ABCB11 ABCC2 SLC22A7 ABCG2 SLC10A1 ABCC3 SLC16A1 SLC15A1 SLC22A9 SLCO1B3 ABCC6 SLCO1B1 SLCO2B1
Column: BCP-88-1811-s001.doc-15-Unnamed_1

Genes (12): KIT INSR MET RET ERBB2 FGFR1 FGFR3 FGFR2 EPHA2 NTRK2 EGFR TEK
Column: BCP-88-1811-s001.doc-16-

Genes (21): UGT1A9 CYP2A6 CYP2C18 CYP3A5 CYP2J2 CYP1A2 CYP2C8 UGT2B7 UGT1A6 CYP3A7 CYP2E1 CYP4F2 CYP3A4 CYP2D6 UGT2B15 UGT2B4 CYP2C19 UGT1A3 CYP2C9 UGT1A1 CYP2B6
Column: BCP-88-1811-s001.doc-17-Unnamed_0

Paper: PMC9299784
